Paper: PMC6531807
Source: Rummagene, which extracts columns of genes from supplementary tables. Genes are given as human symbols even where the study used another organism, and not in the table's order.

Column: main.nxml--Gene
Caption: Our eQTL analysis further identified in the PPP dataset only 21 genes (**Table 4**)  Significant eQTL genes also differentially expressed in T2D compared to controls in PPP datasetGeneSCTRCYP2U1CYP4V2CASRACP6LOC79160IGF1RLINC00667ACVR1BKLHDC10VAMP1ELP5RASA3H2AFVMETTL15RNF213CASTERAP1ZNF117CFLARONECUT2
Genes (12): ABO, ADCY5, AP3S2, BLTP3A, GPSM1, IGF1R, MAEA, SSR1, TLE4, TMEM163, TPCN2, UBE2Z

Column: main.nxml--GWAS_Catalog
Genes (10): ARAP1, BRAF, FREM3, HLA-DQA1, KIF9, MACF1, MLX, SSR1, TTLL6, UBE2Z

Column: main.nxml--Unnamed_6
Genes (7): BRAF, CNTNAP1, KLHL18, MACF1, SSR1, STARD10, UBE2Z

Column: main.nxml--PPP
Genes (19): ACP6, ACVR1B, CASR, CAST, CFLAR, CYP2U1, CYP4V2, ELP5, ERAP1, H2AZ2, IGF1R, KLHDC10, METTL15, ONECUT2, RASA3, RNF213, SCTR, VAMP1, ZNF117

Column: mmc2.xlsx-Table_1-Unnamed_12
Caption: Multimedia component 2
Genes (1096): ABCB9, ABCG2, ABHD12, ABHD5, ABO, ABRAXAS1, ACAA2, ACACB, ACBD3, ACCS, ACER3, ACMSD, ACO1, ACOT4, ACP6, ACSM1, ACTR1B, ACTR2, ACTR3C, ACVR1B, ACVR2B, ADA2, ADAM22, ADCY5, ADI1, ADORA2B, AFF4, AGA, AGAP4, AGPAT1, AGXT, AHCYL2, AKAP9, ALCAM, ALDH8A1, ALKBH1, ALOX5, ALPK1, AMDHD1, AMFR, AMPD3, ANKMY1, ANKRD1, ANKRD28, ANKRD40, ANKRD42, ANKRD50, ANKRD7, ANO7, ANXA13, AP1S3, APBB1IP, APC, APIP, APOBEC3G, APOE, APTX, AQP3, ARFGEF2, ARHGEF26, ARHGEF39, ARIH2, ARK2N, ARL14EP, ARL4C, ARMC1, ARMC7, ARMC9, ARNT, ARSA, ART3, AS3MT, ASAH1, ASAH2B, ASB16, ASNSD1, ASPH, ASPN, ASRGL1, ATF6, ATG10, ATG5, ATG7, ATIC, ATL2, ATOSA, ATP2C2, ATP5F1E, ATP6V1G1, ATXN1, ATXN3, ATXN7L1, ATXN7L3B, AXDND1, B3GLCT, B3GNT3, B4GALT5, BAG1, BCR, BEST3, BICD1, BIN1, BIN3, BKGD, BLTP3A, BMP8B, BMPR1A, BOD1L1, BRAF, BRWD1, BTBD1, BTBD16, BTN2A1, BTN3A2, BTNL3, C12orf60, C15orf40, C17orf75, C19orf12, C1D, C1QTNF3, C1orf216, C2orf92, C4BPA, C4orf33, C6orf120, C7, CACHD1, CADM1, CAMK2D, CAPN15, CAPN9, CAPZB, CARD8, CASP8, CASR, CAST, CASTOR2, CAT, CATSPERD, CBR1, CC2D1B, CC2D2A, CCAR2, CCDC122, CCDC125, CCDC15, CCDC152, CCDC163, CCDC174, CCDC25, CCDC27, CCDC32, CCDC38, CCDC7, CCDC82, CCDC85A, CCDC93, CD151, CD36, CDC14A, CDCA7, CDH2, CDK1, CDK12, CDK15, CDK5RAP2, CDKL3, CEACAM21, CEP250, CEP41, CERS5, CFAP119, CFAP69, CFAP95, CFLAR, CHMP4C, CHRNB2, CHURC1, CIB2, CISD3, CIZ1, CKAP2, CLDN4, CLDND1, CLIC4, CLIC6, CNDP2, CNGA1, CNIH1, CNPY2, CNPY3, CNTLN, CNTNAP4, COA6, COLGALT2, COMMD6, COMMD9, COX11, COX18, COX20, CPSF6, CPT1A, CRBN, CREBRF, CRIPT, CRK, CRLS1, CRYAB, CRYBB2, CSGALNACT1, CSGALNACT2, CSMD1, CTC1, CTNS, CTSB, CXCL11, CYLD, CYP2C9, CYP2U1, CYP4F11, CYP4V2, DAGLB, DAPK2, DARS1, DAZL, DCAF5, DCP2, DCTN5, DCUN1D4, DDO, DDX11, DDX17, DDX49, DDX55, DDX6, DENND11, DENND1B, DEPTOR, DESI2, DEUP1, DGLUCY, DHRS1, DHRS7, DHX57, DLD, DMBT1, DMTN, DNAAF5, DNAH10, DNAI1, DNAJB12, DNAJC15, DNAJC22, DNAJC8, DNLZ, DNM1L, DOCK1, DOCK7, DOCK9, DPF2, DPY19L1, DPY19L2, DRC8, DUOX1, DYNC1I2, DZIP1L, ECHDC2, EEF1AKMT2, EFHB, EIF2AK1, EIF2AK4, EIF3E, EIF3H, EIF3M, EIF4E2, EIF5A, ELFN2, ELP5, EMSY, ENDOD1, ENOSF1, ENPP4, ENTPD6, ENTPD7, EP300, EPDR1, ERAP1, ERAP2, ERICH1, ERLEC1, ERMAP, ERV3-1, EXO5, EXOSC6, EXOSC7, EZR, F11R, FAHD1, FAM107A, FAM149A, FAM184B, FAM186A, FAM227B, FAM228A, FAM228B, FAM3B, FAM43A, FANCA, FASTKD4, FBLIM1, FBXO16, FBXO17, FBXO3, FBXO7, FDX1, FECH, FHAD1, FHIT, FIGNL1, FKBP10, FKBP15, FLVCR1, FLYWCH1, FNBP1, FNBP4, FOXN2, FOXRED1, FOXRED2, FRA10AC1, FRAS1, FSIP2, FSTL1, FTCDNL1, FTSJ3, FUT2, FUT9, GAD2, GALC, GAREM2, GATAD2A, GATB, GATC, GBP3, GCLM, GDPD1, GDPGP1, GFM1, GGN, GGNBP2, GLRA3, GLRX5, GLYR1, GM2A, GMEB1, GNA12, GNAI3, GNE, GOSR2, GPATCH2L, GPR135, GPSM1, GPX7, GRIK2, GRM8, GSDMB, GSR, GSTM3, GSTT1, GSTT2, GTF2A1L, GTF2H4, GTF3C3, GTPBP4, GTSF1, GUF1, H2AC8, H2AZ2, H6PD, HADHA, HAL, HBS1L, HDAC9, HDDC2, HEATR3, HEATR6, HELB, HELQ, HGSNAT, HIBCH, HIPK2, HLA-C, HLA-DPA1, HLA-DQB1, HMBOX1, HMG20B, HOOK3, HP1BP3, HS1BP3, HS3ST4, HSD17B11, HSD17B12, HSH2D, HSPA12A, HSPA4, HTATIP2, HYI, ICA1, ICE2, IDE, IDI2, IFI27L2, IFIT5, IFRD1, IFT140, IFT38, IFT46, IGF1R, IGFLR1, IGHMBP2, IGSF21, IGSF22, IL1RN, ING5, INPP5F, INSR, INTS1, INTS10, INTS7, IP6K2, IP6K3, IPPK, IQCB1, IQCE, IREB2, IRF5, ISG15, ITCH, ITGA4, ITGAE, ITGAM, ITGB3BP, ITIH4, IVD, JAK2, JRK, KASH5, KCNB1, KCND3, KCNIP4, KCNMB3, KCNS3, KDELR2, KDM3A, KDM3B, KHNYN, KIAA0040, KIAA0232, KIF26A, KIF6, KLC1, KLC2, KLF2, KLHDC10, KLHDC7A, KLHL18, KLHL27, KLHL5, KNSTRN, KPNA1, KREMEN1, KRT40, KRT6B, KRTAP1-1, KRTDAP, KTN1, KYAT3, L1TD1, L3MBTL1, LARS1, LCLAT1, LCN12, LDAH, LDHC, LEPROT, LETMD1, LGALS8, LIAT1, LIFR, LIMD1, LIMK2, LIN52, LIN7A, LINS1, LIPT1, LLGL1, LMBRD1, LMLN, LNP1, LNPEP, LNPK, LRBA, LRP8, LRRC27, LRRC37A2, LRRC46, LRRC4C, LRRCC1, LRRIQ3, LSG1, LSM11, LSM14A, LSM8, LUC7L3, LY6H, LY6K, LY75, LYNX1, LYRM2, LYZ, MAB21L4, MACROH2A1, MAEA, MAEL, MAFB, MANBA, MANEA, MAP1LC3A, MAP6D1, MAPKAPK3, MAPT, MASTL, MBP, MCMBP, MCOLN2, MCPH1, MCTP1, MCTP2, MED10, MED28, MED31, MED4, MED8, METTL15, METTL18, METTL21A, METTL27, METTL4, METTL5, MFN2, MIA2, MIX23, MLH3, MLXIP, MMAB, MMD, MMUT, MON1B, MORN4, MPHOSPH6, MPP3, MPRIP, MR1, MRE11, MRNIP, MRPL10, MRPL19, MRPL21, MRPL30, MRPL35, MRPL39, MRPL43, MRPS18C, MRPS21, MRS2, MSANTD4, MSMB, MSRB1, MTCL2, MTERF4, MTG2, MTHFR, MTHFSD, MTRF1L, MTRR, MUC20, MYLIP, MYO5C, MYO7A, MYOM2, MYRFL, MZT2B, N4BP2, N4BP2L2, NAA25, NAAA, NAGA, NAGS, NAIP, NAPG, NAPRT, NARF, NAT1, NAT16, NBN, NBPF3, NCAPH2, NDST1, NDUFAF4, NDUFAF8, NDUFV3, NFX1, NHERF2, NIPSNAP2, NLRP2, NLRP3, NME7, NMNAT3, NMRK1, NOC3L, NOVA1, NPHP3, NQO2, NR1D2, NSA2, NSD1, NSFL1C, NSUN4, NT5C3B, NUB1, NUBPL, NUCKS1, NUDT13, NUDT2, NUMA1, NUP210L, NUP88, OAS2, ODR4, OGFOD1, OLA1, OLIG3, ONECUT2, OR2L13, OR7D2, ORMDL1, OSBPL1A, OSTM1, P2RX5, P4HA2, PAK2, PAQR3, PAQR6, PAQR8, PARM1, PASK, PAX8, PCDHB16, PCDHB2, PCDHB8, PCDHB9, PCIF1, PCMTD1, PCNX1, PCNX4, PDCD2, PDCD5, PDE8B, PDGFRA, PDHB, PDHX, PDIA6, PDLIM5, PDS5B, PDXDC1, PECAM1, PEX14, PEX5L, PEX6, PGAP3, PGAP6, PGS1, PHACTR2, PHACTR4, PHOSPHO2, PHTF1, PI4K2A, PICALM, PIGC, PIGN, PIGZ, PKIB, PLCL1, PLD1, PLGLB2, PLSCR2, PM20D1, PMS1, PNISR, PNLIPRP2, POGLUT1, POLR1B, POLR2J2, POLR3G, POMZP3, PON1, PPA2, PPAT, PPFIA3, PPFIBP1, PPIL2, PPIL3, PPP1R1C, PPP1R2, PPP1R7, PPP2R2D, PPP6C, PPP6R3, PPWD1, PREPL, PRKCE, PRPH2, PRPSAP2, PRXL2A, PSG4, PSG7, PSMF1, PSORS1C1, PSPH, PTCH1, PTER, PTGER3, PTGFRN, PUM3, PUSL1, PYROXD1, QRSL1, RAB29, RAB2A, RAB33B, RAB36, RAB3B, RAB3IP, RAB40B, RABEP1, RABGEF1, RAD51C, RAD52, RALGPS2, RAPGEF2, RASA3, RASAL1, RASD2, RBAK, RBBP6, RBM19, RBM6, RFC5, RFX4, RGMB, RGS14, RHD, RIBC2, RIF1, RIGI, RMDN1, RNF115, RNF141, RNF144B, RNF208, RNF212, RNF213, RNF220, RORA, RPA1, RPAIN, RPH3AL, RPL15, RPL31, RPL3L, RPRML, RPS21, RPS23, RPS27A, RPS27L, RPUSD2, RRP7A, RUFY2, RUFY3, RYBP, S100A8, SAMHD1, SANBR, SAP18, SAXO2, SCAPER, SCRN2, SCTR, SDHA, SEC14L1, SEC22B, SEC61B, SEC63, SENP6, SERAC1, SERPIND1, SERPINF1, SETD4, SETD9, SF3A3, SFXN1, SFXN4, SGK2, SGPP2, SH2D1B, SH3BGR, SH3YL1, SHC3, SHPK, SIDT1, SIRAL2, SIVA1, SIX3, SKA2, SKP1, SLAIN2, SLC12A8, SLC15A2, SLC16A14, SLC17A3, SLC19A3, SLC1A4, SLC22A8, SLC25A23, SLC25A26, SLC25A37, SLC25A41, SLC28A2, SLC2A13, SLC2A8, SLC35B4, SLC35F5, SLC39A10, SLC39A9, SLC4A3, SLC5A11, SLC5A9, SLC6A2, SLFN5, SLK, SMARCC2, SMARCE1, SMC2, SMCO4, SMDT1, SMIM10L1, SMIM2, SMIM24, SMIM31, SMLR1, SMN1, SMUG1, SNAP29, SNAPIN, SNRPA1, SNX19, SNX22, SNX32, SOCS2, SOS1, SOWAHC, SOX30, SP110, SPATA1, SPATA13, SPATA20, SPATA9, SPATC1L, SPHKAP, SPIRE2, SPPL3, SPRR1A, SPRR2B, SPSB2, SPTBN5, SPTLC1, SQSTM1, SREK1IP1, SRP72, SRPK2, SRPRB, SRSF3, SRSF6, SRSF8, SSR1, ST14, ST3GAL6, ST7L, STAMBP, STAP2, STAT6, STEAP2, STIM2, STOX1, STPG1, STX16, STX2, STX8, SUPT3H, SUPT7L, SVBP, SYCE1L, SYCE3, SYNDIG1L, SYNM, SYS1, TAF15, TAF6, TAF8, TAP2, TAPBPL, TAS2R19, TBC1D15, TBCD, TBL3, TCF19, TCTN3, TDO2, TDRD5, TDRD6, TDRKH, TEAD3, TEFM, TFB1M, TFCP2, TFG, TGOLN2, THEM4, THNSL2, TIAM1, TIAM2, TIFA, TIMM22, TIPIN, TIPRL, TLE4, TLK1, TM7SF3, TMBIM4, TMED6, TMEM107, TMEM163, TMEM165, TMEM171, TMEM18, TMEM220, TMEM245, TMEM255B, TMEM268, TMEM43, TMEM45A, TMEM50B, TMEM86A, TMX4, TNC, TNIK, TNIP1, TNPO1, TNPO3, TOM1L1, TOMM5, TPCN2, TPD52L2, TPI1, TRA2A, TRAK1, TRAPPC2L, TRIM13, TRIM4, TRMO, TRNP1, TRNT1, TSEN2, TSGA10, TSLIG3A, TSNARE1, TSPAN12, TSPAN3, TSR1, TTC12, TTC38, TUBAL3, TUBB1, TULP3, TUT7, TVP23B, U2AF1, U2AF1L4, UBA6, UBE2U, UBE2Z, UBE3B, UBXN2A, UCN3, UEVLD, ULK4, UNC5B, URB1, UROS, USF1, USH2A, USP14, USP31, USP36, USP40, USP49, UTP11, VAMP1, VAMP5, VARS2, VCPKMT, VSNL1, VTA1, VWA5B1, VWDE, WAC, WARS2, WDR11, WDR18, WDR27, WDR41, WDR48, WDR93, WFDC3, WIPI1, WNT2B, WWOX, XKR6, XPNPEP3, XRRA1, YBEY, YEATS2, YTHDC1, YTHDC2, YWHAB, ZBED11, ZBTB14, ZBTB4, ZBTB44, ZC3HAV1, ZDHHC21, ZFAND2A, ZFP36L1, ZFP57, ZGRF1, ZMAT3, ZNF106, ZNF107, ZNF117, ZNF208, ZNF214, ZNF215, ZNF254, ZNF257, ZNF266, ZNF283, ZNF391, ZNF420, ZNF493, ZNF496, ZNF500, ZNF506, ZNF555, ZNF556, ZNF557, ZNF559, ZNF568, ZNF578, ZNF589, ZNF654, ZNF677, ZNF678, ZNF682, ZNF7, ZNF709, ZNF718, ZNF74, ZNF75A, ZNF782, ZNF85, ZNF880, ZNF93, ZRANB3, ZSCAN12, ZSCAN23, ZSWIM7

Column: mmc2.xlsx-Table_2-Unnamed_6
Caption: Multimedia component 2
Genes (51): ALDH8A1, APIP, ARHGEF39, ATXN3, C1QTNF3, C7, CAPZB, CFLAR, CNIH1, CNTNAP4, CRIPT, DDX6, DNAAF5, DNAJC15, FNBP4, FOXRED1, GLYR1, GOSR2, GSDMB, GSTT1, H6PD, HBS1L, HIPK2, IVD, KLHDC10, MED31, MUC20, N4BP2L2, NAAA, NAPG, NUB1, P2RX5, PDLIM5, PNISR, PON1, QRSL1, RGS14, RIBC2, RPH3AL, RYBP, SIRAL2, SLC35F5, STAT6, TBL3, TMEM171, UCN3, VAMP1, WDR41, WDR93, XRRA1, ZNF678

Column: mmc2.xlsx-Table_3-Unnamed_6
Caption: Multimedia component 2
Genes (66): ABHD5, ADI1, APIP, ARK2N, ASRGL1, ATF6, BIN1, BLTP3A, BTBD1, BTN3A2, C4BPA, CAPZB, CEP250, CFAP95, CNIH1, COX11, CRK, DDX17, DNAH10, DNAJC15, DPF2, EXOSC6, GFM1, GMEB1, GNA12, GOSR2, GSR, GSTM3, HEATR6, HGSNAT, ICA1, IFI27L2, INPP5F, IP6K3, KLHL5, KNSTRN, LNPEP, MANBA, MCMBP, MON1B, N4BP2, OAS2, P2RX5, PASK, PNISR, PON1, PRKCE, RGS14, RHD, RPH3AL, RYBP, SETD4, SIRAL2, SLC16A14, SLC2A8, SPATA9, SREK1IP1, STX16, TDO2, TMEM245, VARS2, WAC, WNT2B, ZMAT3, ZNF493, ZSCAN12

Column: mmc2.xlsx-Table_5-Unnamed_5
Caption: Multimedia component 2
Genes (116): ACADSB, ACVR1B, ADAMTS17, ADPRS, AKT1, ALDH4A1, ALDOB, ARG2, ARRDC2, ASCL2, ATF5, ATOH8, BAALC, C11orf87, C15orf61, CAMK4, CCDC154, CDC50B, CDKN1C, CECR2, CES3, CHAD, CHL1, CKB, COBLL1, CTDSPL, CYP4V2, CYS1, DHRS7, DIPK1B, DKK3, DNM3, ELFN1, ERICH5, F11, FAIM2, FAM120AOS, FNDC9, FOXE1, FXYD2, GABRA2, GAD1, GATA3, GBX1, GLB1L2, GRIN2D, HSH2D, IKBKB, IRF8, KCNAB2, KCNN3, LCP2, LYZL6, MAB21L3, MAGI1, MIOX, MKRN2, MLNR, MNX1, MRO, MTFR2, MYLK3, MYO1B, NAALAD2, NEU3, NHLH2, NR2F6, NTN1, OSBPL1A, PC, PCOLCE2, PDE4B, PFKFB3, PLA1A, PPFIBP2, PPP1R1A, PRIMA1, PRKCH, PTPN3, PTTG1IP, QRICH2, QTMAN, RASGRP1, RASSF10, RDH10, RGS16, RMND1, RPP14, RRAGD, SEC14L3, SELENOH, SFXN2, SH3PXD2A, SHROOM3, SLC24A3, SLC26A4, SLC27A2, SLC2A2, SLC6A5, SPINT2, ST8SIA1, STKLD1, SYT9, TAFA4, TERF2, TMEM18, TMEM37, TOMM20, TRIM29, TSEN2, TSHR, TTC7B, UBTD1, VTI1B, VWCE, ZNF556
